Source: Rummagene, which extracts columns of genes from supplementary tables. Genes are given as human symbols even where the study used another organism, and not in the table's order.

Genes (12): GRHL2, ST14, GNAS, MYBL2, IRX3, IRF4, HOXD10, PKP1, IRX2, TFAP2C, GAPDH, BNC1
Column: CAS-114-4314-s007.docx-0-Gene
Caption: Master Mix; Vazyme Biotech Co., Ltd. The qPCR primer sequences are shown in Table **S3**  Table S3  Click here for additional data file

Paper: PMC10637064
